Gene lists read by software from the paper's tables and supplementary files (Rummagene). Names were converted to human gene symbols, whatever the organism studied; row order is not kept.

Genes (912): ABCA12, ABCB4, ABCC3, ABCF2, ABCG1, ABT1, ACKR1, ACKR3, ACTG2, ADAM12, ADAM28, ADAMDEC1, ADCY2, ADCY3, ADGRA2, ADGRE2, ADGRE5, ADGRL4, ADGRV1, ADM, ADORA3, AFF3, AGFG2, AGPAT4, AHNAK, AHNAK2, AIF1, AKAP6, AKIP1, ALOX15, ALOX5, ANGPT2, ANGPT4, ANGPTL2, ANGPTL4, ANK1, ANKH, ANKRD12, ANO1, ANTXR1, ANXA4, AOAH, AP1S2, APLNR, APOBEC3F, APOBEC3G, APOBR, APOC1, APOL1, APOLD1, AQP4, AREG, ARHGAP25, ARHGAP4, ARHGAP45, ARHGDIB, ARL4C, ARPC1B, ARPC4-TTLL3, ASGR1, ASPH, ASPM, ATP1A2, ATP2A3, ATP2B2, ATP5MC2, ATP8A2, AXL, B3GALT4, BARD1, BARX2, BASP1, BCL11A, BHLHE41, BID, BIN2, BIRC3, BIRC5, BMAL1, BMP1, BRME1, BRWD1, BTK, BTN3A2, BTN3A3, BUB1, C1QA, C1QB, C1S, C22orf31, C3, C5AR1, CA9, CABP1, CACNA1B, CACNG2, CALCRL, CALHM2, CALML5, CASP1, CASP8, CASS4, CAV1, CAV2, CAVIN1, CAVIN3, CBR3, CBX5, CCDC102B, CCDC40, CCL18, CCL20, CCL5, CCND2, CCNE2, CCR5, CD101, CD14, CD163, CD1D, CD2, CD200, CD24, CD244, CD300A, CD36, CD40LG, CD44, CD52, CD53, CD70, CD72, CD82, CD84, CD86, CD93, CDC25A, CDCA3, CDH13, CDH4, CDH5, CDH6, CDHR1, CDK1, CDK11A, CDK2, CDR2L, CEACAM3, CELF2, CENPF, CENPI, CENPM, CEP135, CEP55, CETP, CFD, CGREF1, CHRNA1, CHRNE, CHST12, CHST15, CHST7, CKLF-CMTM1, CLDN17, CLEC2B, CLEC4A, CLEC7A, CLIC2, CLIC3, CLIP2, CMC4, CNTN5, COA1, COL10A1, COL15A1, COL1A1, COL1A2, COL21A1, COL3A1, COL4A1, COL4A2, COL4A3, COL5A1, COL5A2, COL5A3, COL6A3, COXFA4L2, CP, CPA3, CPD, CPE, CPLANE1, CPLX2, CRIP1, CRISP1, CROCC, CRTAM, CSF1R, CSPG4, CSTA, CTSS, CTSZ, CX3CR1, CXCL10, CXCL11, CXCL13, CXCL5, CXCL9, CXCR3, CXCR4, CXCR5, CYLD, CYP2C18, CYP2J2, CYRIA, CYTH1, DBNDD1, DCAF15, DCLK1, DCLRE1C, DDB2, DDIT4, DEPP1, DGKD, DIRAS2, DKK3, DLGAP1, DLGAP5, DNM2, DOCK10, DOCK2, DOCK9, DOK2, DOP1A, DPEP2, DPYSL3, DPYSL4, DSG1, DSN1, DTL, DUSP1, DUSP4, DYRK2, DZIP3, E2F8, EBI3, EDN1, EDN2, EDN3, EDNRA, EDNRB, EEF1D, EFCAB11, EFNA3, EGFR, EGLN3, EHBP1L1, EHD2, EIF4EBP1, ELAC2, ELF4, ELK3, ELMO1, EMC1, EMP3, ENO2, ENTPD1, EPB41L4A, EPHA3, EPHX3, EPM2A, EPRS1, ERAP2, ESM1, EVI2B, EXOC3, EXOC7, EZH2, FABP5, FABP7, FAM124B, FAM149B1, FAM89B, FAP, FAR2, FBLN2, FBN1, FBXO16, FBXW10B, FCAR, FCER1G, FCGBP, FCGR2A, FCGR2C, FCGR3B, FCN2, FETUB, FGD6, FGFR1, FGFR2, FHL1, FHL2, FIRRM, FKBP10, FKBP11, FLNB, FN1, FOXE1, FOXM1, FOXO3B, FOXP3, FRMD4B, FRZB, FSCN1, FXYD5, FYB1, GAL3ST1, GAS7, GBP1, GBP2, GDPD5, GFAP, GIMAP1-GIMAP5, GIMAP4, GIMAP6, GINS2, GIT2, GJA1, GJA4, GJA8, GKN1, GLUL, GM2A, GMFG, GMIP, GNG11, GNGT1, GNLY, GPNMB, GPR183, GPR4, GPR65, GREB1, GRIN1, GRIN2D, GRK5, GSPT1, GTF2A1, GUCY1B1, GZMB, GZMH, GZMK, H2AC19, H2AC8, H2BC12, H2BC12L, H2BC9, H3C7, HAPLN1, HAS1, HBA2, HBB, HBP1, HCFC1R1, HCK, HCLS1, HDC, HEY1, HFE, HGF, HHLA2, HIC1, HIGD1B, HILPDA, HK2, HLA-DMA, HLA-DMB, HLA-DOB, HLA-DPA1, HLA-DPB1, HLA-DQA1, HLA-DQB1, HLA-DRA, HLA-F, HLA-G, HLX, HOXA11, HPR, HS2ST1, HSF4, HSFX1, HSPA6, HSPB2, HSPG2, HTR2C, HTR4, HTT, IBTK, ID3, IDO1, IFI16, IFI27, IFITM2, IFNA8, IGFBP3, IGK, IGSF6, IKZF1, IKZF2, IL10RA, IL15RA, IL17B, IL20RA, IL21R, IL27RA, IL4R, IL5RA, IL7, INHBA, INHBB, INPP5D, INVS, IRF8, ISG15, ISG20, ITGA4, ITGA5, ITGA7, ITGAL, ITGAM, ITGAX, ITGB1, ITGB2, ITPR3, JAG1, JAG2, JUN, KANK3, KAZALD1, KCNE4, KCNH6, KCNJ8, KCNK3, KCNMA1, KCNN3, KCNS3, KDM4C, KDR, KIF14, KIF18A, KIF1A, KIF20A, KIF25, KIR2DL4, KLHL35, KLK13, KLRC2, KPNA5, KRTAP1-3, KSR1, KYNU, LAMA2, LAMA4, LAMP3, LAPTM5, LAT2, LCE2B, LCK, LCP2, LDLRAD4, LGALS1, LGALS8, LGALS9, LILRA2, LILRB2, LILRB3, LIMD2, LIMK1, LIPA, LMNB1, LMTK2, LOX, LOXL2, LPCAT1, LRP1, LRP3, LRP4, LRRC36, LRRC41, LRRK1, LSP1, LST1, LTC4S, LUZP1, LY86, LY96, LYN, LYZ, LZTS1, MAGEA2B, MAGEB1, MAGEB4, MAP1B, MAP3K12, MAP3K6, MAP4K1, MARCKS, MAST1, MBL2, MBNL2, MBNL3, MBP, MC2R, MCAM, MCM10, MCM5, MCM7, MCUB, MED27, MEF2C, MEOX1, MEOX2, MET, MIER2, MIS18BP1, MKI67, MKRN2, MMP1, MMP14, MMP9, MMRN1, MNDA, MON2, MR1, MS4A4A, MS4A6A, MSC, MSR1, MTAP, MTHFR, MTMR10, MTUS1, MUC3B, MUC4, MVK, MYBPC2, MYF5, MYH1, MYH11, MYO1F, MYO3A, MYO9B, MYOF, NAP1L1, NCF4, NCKAP1L, NCR3, NDC80, NEFL, NETO2, NFIB, NIBAN1, NINJ2, NIPBL, NKG7, NLRP1, NMNAT2, NOD2, NOL3, NPAS1, NPDC1, NPIPA5, NPTX2, NPY4R2, NR2E1, NRTN, NSD2, NUDT1, NUP188, NUSAP1, NVL, NXT2, OAS2, OBP2A, OCA2, OCM2, OGFR, OGFRL1, OLFML2A, OLFML2B, OR2J2, P2RX2, P2RX5, P2RY10, P2RY13, P3H4, PCBP3, PCDH12, PCDH17, PCDH8, PCDHB11, PCDHGA11, PCLAF, PCNX4, PCSK5, PDE6H, PDGFD, PDK1, PDLIM1, PDLIM3, PDLIM5, PDLIM7, PDSS2, PECAM1, PFKP, PGF, PGGHG, PHF3, PHKA2, PHLPP1, PHTF2, PI3, PIGC, PIK3C2B, PIK3R3, PIP5K1A, PKM, PLA2G2A, PLA2G7, PLAAT1, PLCB1, PLEK, PLEKHA4, PLEKHF1, PLEKHO1, PLIN2, PLK2, PLN, PLOD2, PLP2, PLPPR3, PLTP, PLVAP, PLXDC1, PLXNB2, PLXND1, PML, PMP22, PNMA2, PNMT, PNOC, POC1B-GALNT4, POF1B, POFUT1, POSTN, POU4F1, POU4F3, POU5F1B, PPFIA4, PPP1R2, PPP1R3A, PPP1R3C, PPP4R4, PRC1, PRF1, PRIM2, PRKCH, PROCR, PRR3, PSMB8, PSMB9, PSORS1C1, PTGDR2, PTK6, PTMS, PTP4A3, PTPN11, PTPN12, PTPN22, PTPRC, PTPRE, PTPRN2, PTPRS, PXDN, PYCARD, PYGL, PYGO1, PYY, RAB28, RAB31, RAB3GAP2, RAB7A, RAC2, RADX, RALGDS, RAMP2, RARRES1, RASA2, RASA3, RASSF2, RCAN3, RECQL, RFC1, RGCC, RGS1, RGS10, RGS5, RGS7, RHOH, RMND5A, RNASE6, RNASET2, RNF24, RNF25, RNF32, RPL10L, RRAD, RREB1, RRM2, RSAD2, RTN2, RTP4, RUBCNL, RUNX3, RYR2, S100A10, S100P, S1PR1, SAA2-SAA4, SAG, SAGE1, SAMSN1, SAP30, SASH3, SCARB1, SCD, SCG3, SCGN, SCUBE2, SDC3, SEC24D, SEL1L3, SELPLG, SEMA3D, SEMG1, SERPINH1, SH2D1A, SH3BGRL3, SHMT2, SIAH2, SIGLEC1, SIPA1, SLA, SLAMF8, SLC15A3, SLC1A3, SLC1A4, SLC26A3, SLC2A3, SLC2A6, SLC35G2, SLC38A1, SLC4A7, SLC6A2, SLC6A3, SLC9A1, SLCO2B1, SLFN12, SNAP91, SNRNP70, SNX10, SOCS1, SOX11, SOX30, SP100, SP110, SPAG4, SPARC, SPARCL1, SPI1, SPICE1, SPRY1, SRGN, SSPN, SSTR1, SSX4B, ST8SIA1, STAB1, STAT1, STAT6, STC2, STK10, STK3, STRN3, STX16, SULF1, SV2A, SV2B, SYK, SYN3, SYNE1, SYNJ2, SZRD1, TACC3, TAF12, TAGLN2, TAP1, TAPBP, TARP, TBC1D30, TBX5, TBXAS1, TCF3, TCF4, TCP11L1, TEAD4, TEF, TET3, TF, TFAP2A, TFPI2, TGFA, TGFBI, TGFBR2, THBS2, THEMIS2, TIE1, TIMP1, TLCD3A, TLE1, TLR2, TLR3, TLR7, TLR8, TMCC1, TMEM140, TMEM45A, TMOD2, TMSB10, TMX4, TNFAIP3, TNFAIP6, TNFAIP8, TNFRSF1B, TNFRSF25, TNFSF12-TNFSF13, TNFSF14, TNK2, TNS1, TNXB, TOP2A, TPSAB1, TRAF3IP2, TRAF3IP3, TRAT1, TREM2, TRIB3, TRIM33, TRIM9, TRIO, TRMT1, TRPA1, TRPC4, TSC22D2, TSPAN13, TTK, TTLL4, TUBA1A, TYMS, TYROBP, UBD, UBR4, UCP2, UNC5B, USP34, VASH2, VCAM1, VCAN, VCL, VEGFA, VILL, VIM, VNN2, VPS50, VSIG4, VSNL1, VWF, WDHD1, WDR25, WIPF1, WNT5B, WRAP53, XCL1, XCL2, XYLT2, YEATS2, YME1L1, ZAP70, ZBTB14, ZBTB18, ZBTB6, ZCWPW1, ZEB1, ZFP36L1, ZNF287, ZNF395, ZNF426, ZNF506, ZNF532, ZNF614, ZNF711, ZNF74
Column: mmc5.xlsx-Top_1000_regulated_genes-Unnamed_10

Genes (925): A1CF, ABAT, ABCA8, ABCB1, ABCC2, ABCD3, ABHD10, ABHD14A, ABHD14A-ACY1, ACAA1, ACAA2, ACAD10, ACAD8, ACADM, ACADS, ACADSB, ACAT1, ACE, ACO1, ACOT1, ACOT13, ACOT7, ACOX2, ACP3, ACP5, ACP6, ACR, ACSF2, ACSL1, ACSM2B, ACSM3, ADGRB2, ADH6, ADI1, ADM2, AFM, AFP, AGR2, AGXT, AHCY, AHCYL2, AIFM1, AK1, AKIRIN1, AKR1A1, AKR1B10, AKR7A2, AKR7A3, ALAD, ALDH2, ALDH3A2, ALDH4A1, ALDH6A1, ALDH7A1, ALDH8A1, ALDH9A1, ALDOB, ALLC, ALPL, AMACR, AMN, AMT, ANGPTL3, ANGPTL8, ANKRD2, ANO10, ANPEP, ANXA9, AOC1, AOX1, AP1G1, AP1M2, AP5M1, APBA1, APEH, APOC3, APOE, APOH, APOM, APOO, AQP1, AQP2, ARG2, ARHGAP24, ARHGEF3, ARHGEF9, ARL2, ARNT2, ARSF, ASAP3, ASB9, ASL, ASPA, ASPSCR1, ASS1, ASXL3, ATP1A1, ATP5F1A, ATP5F1B, ATP5MC3, ATP5PF, ATP6V0A4, ATP6V0C, ATP6V0E2, ATP6V1B1, ATP6V1B2, ATP6V1E1, ATP6V1H, ATXN7L1, AUH, AZGP1, BAG3, BBOX1, BBS7, BCAM, BCHE, BCKDHB, BDH1, BDH2, BDKRB2, BEX1, BEX4, BHMT, BHMT2, BIN1, BLCAP, BLTP2, BPHL, BSPRY, BST1, BTD, BTG4, C11orf71, C1orf115, C3orf52, C5, C7, CA10, CA2, CA4, CA5A, CA6, CALB1, CALML4, CAND2, CAPN3, CASR, CAT, CBR1, CCDC106, CCDC169-SOHLH2, CCDC181, CCDC198, CCL16, CCN2, CDADC1, CDC37L1, CDC50B, CDCP1, CDH12, CDH16, CDHR2, CDHR5, CDO1, CEBPE, CEL, CERS4, CES2, CFI, CHGB, CHL1, CHP1, CHRM2, CHRNB2, CHST8, CISH, CKMT1A, CKMT2, CLCA4, CLCN5, CLCNKB, CLDN10, CLDN14, CLDN15, CLDN3, CLDN8, CLIP3, CLMN, CLPB, CLPTM1, CLSTN2, CLTCL1, CLUL1, CMC2, CNGA1, COA7, COBL, COCH, COL4A4, COL4A5, COLEC11, COMMD8, COQ3, COQ9, CORIN, COTL1, COX5A, COX7B, COXFA4, CPEB3, CPLX3, CPN2, CR2, CRABP1, CRAT, CRHBP, CRIPTO3, CRY2, CRYAA, CRYL1, CRYM, CRYZ, CSDC2, CST5, CTF1, CTH, CTNNAL1, CTSA, CTSF, CTSH, CTSV, CUBN, CUEDC1, CWH43, CXCL14, CYCS, CYFIP2, CYP17A1, CYP20A1, CYP24A1, CYP26B1, CYP27A1, CYP27B1, CYP2U1, CYP39A1, CYP3A7-CYP3A51P, CYP46A1, CYP4A11, CYP4A22, CYP4F11, CYP4F12, CYP4F2, CYP4F3, CYSLTR2, DACH1, DAO, DCXR, DDAH1, DDC, DECR1, DECR2, DEFB1, DENND5B, DEPTOR, DGKB, DGKH, DHRS11, DHRS4L2, DHTKD1, DIAPH3, DIO1, DIRAS3, DKK2, DLST, DLX6, DNAJA3, DNAJC11, DNAJC12, DNAJC3, DNALI1, DNASE1, DNASE1L3, DNMT3L, DPEP1, DPP6, DPYS, DSC1, DUSP26, DUSP9, EAF2, ECH1, ECHDC2, ECHDC3, ECHS1, ECI2, EFHD1, EFNA2, EFR3B, EGF, EHHADH, EIF1B, EMCN, EMX2, ENDOG, ENPP1, ENTPD3, ENTPD5, EPB41L3, EPCAM, EPCIP, EPHA4, EPHX1, EPHX2, EPN1, EREG, ERP29, ERVMER34-1, ESRRA, ESRRG, ETFA, ETFB, ETNK2, ETNPPL, EVC, EVPL, EVX1, EYA2, F11, F13B, F3, FAAH, FABP1, FABP3, FAH, FAM169A, FAM184A, FBLN5, FBP1, FBXO2, FBXO21, FBXO40, FDX1, FERMT1, FGF1, FGF16, FGF9, FHIT, FHOD3, FKBP2, FLRT3, FMO1, FMO4, FMO5, FOLR3, FOSB, FOXI1, FPGT-TNNI3K, FRK, FSHB, FTCD, FUT3, FUT6, FXYD2, FXYD6-FXYD2, G0S2, G6PC1, GABARAPL1, GABRA2, GABRB3, GABRP, GADD45A, GALNT11, GAS2, GATA3, GATM, GBA3, GC, GCDH, GCH1, GCHFR, GCM1, GDF5, GDPD2, GDPD3, GGH, GGTLC1, GHR, GIPC2, GJB1, GK, GK3, GLB1L2, GLDC, GLRX5, GLS2, GLYAT, GMEB1, GMPR, GNPDA1, GOT1, GOT2, GPC3, GPC5, GPD1, GPD1L, GPHN, GPHRA, GPR137B, GPR143, GPR157, GPRASP3, GPT, GPX3, GRAMD1B, GRAMD1C, GRB14, GRHL2, GRHPR, GRIP2, GSR, GSTA3, GSTM3, GSTT1, GSTZ1, GTF2H2C_2, H2BC13, HABP2, HACD1, HADH, HADHB, HAGH, HAND1, HAO1, HAO2, HDHD3, HGD, HIBCH, HIGD1A, HMGCL, HMGCS2, HOMER1, HOXB3, HOXD4, HPD, HPGD, HPN, HRG, HSD11B2, HSD17B1, HSD17B10, HSD17B14, HSD17B8, HSD3B1, HSPA2, HYAL1, IDH1, IFRD2, IGF2BP2, IGFBP2, IL13RA2, IL17RB, IMPA2, INPP5J, IQGAP2, IQSEC3, IRF6, ISCU, ITGB1BP2, JADE1, KCNAB3, KCNJ1, KCNJ15, KCNJ16, KCNK10, KCNK5, KCNMB2, KCNN2, KDM8, KHK, KIF13B, KIF23, KIF24, KL, KLF13, KLHL3, KLHL5, KLK1, KLK6, KMO, KNG1, L2HGDH, LACTB2, LAD1, LAMC3, LAMTOR5, LCN2, LDHB, LGALS2, LGSN, LHPP, LHX1, LIF, LIM2, LIME1, LIN7A, LLGL2, LOC100533997, LOC102724197, LPA, LRP2, LRPAP1, LRRC19, LRRC2, LTF, LUM, LZTS3, MAB21L4, MACF1, MACROD1, MAGEC1, MAL, MAOA, MC5R, MCCC1, MCOLN3, MCUR1, MDH1, MEFV, MEST, METRN, MFHAS1, MFSD12, MGAM, MISP, MME, MMP8, MMUT, MOCS2, MPC1, MPHOSPH8, MPPED2, MRAS, MRPL19, MRPL34, MRPL4, MSMO1, MSRA, MSRB1, MST1, MSTN, MT1E, MT1F, MT1G, MT1H, MT1HL1, MT1M, MT1X, MT2A, MTNR1A, MTRF1, MTTP, MUC13, MYH8, MYL3, MYO6, MYOM2, MYOZ3, MYRIP, NALF2, NAP1L2, NAV2, NDNF, NDUFAF1, NDUFAF4, NDUFAF7, NDUFS1, NECAB2, NEDD4L, NELL1, NEUROD1, NHERF4, NIN, NINL, NNAT, NNT, NOX4, NPHS1, NPHS2, NPL, NPLOC4, NPPA, NQO2, NR0B2, NR1I3, NUAK2, NUDT6, NUP62CL, OAT, OGDH, OGDHL, OGN, OLFM4, OPLAH, OR2F1, OSGEPL1, OTUB2, PACSIN3, PAFAH1B3, PAIP2B, PALM, PAQR5, PARG, PARM1, PAX2, PBLD, PC, PCBD1, PCCB, PCDH9, PCK1, PCK2, PCP4, PCSK1N, PCYOX1, PCYT2, PDE6B, PDHA1, PDHB, PDZK1, PDZK1IP1, PDZRN3, PEBP1, PECR, PELI2, PEMT, PEPD, PFN2, PHB1, PHEX, PHGDH, PHYH, PHYHIP, PICK1, PIGH, PIK3C2G, PIPOX, PKLR, PLA2G3, PLAC1, PLAT, PLCG2, PLCL1, PLEKHA6, PLEKHB2, PLG, PLPPR1, PMFBP1, PMM1, PMP2, PNLIPRP2, PNMA3, PNP, PNPLA3, PODXL, POLD3, POLDIP2, POR, POU3F4, PPA2, PPARGC1A, PPIP5K1, PPM1H, PPP1R16B, PPP1R17, PPP1R1A, PRKAA2, PRKCD, PRKCZ, PRLH, PROC, PRODH2, PROZ, PRR15L, PRR5-ARHGAP8, PRRG2, PRSS8, PSAT1, PSCA, PSG7, PTGDS, PTGFR, PTH1R, PTPN13, PTPN20, PTPN3, PTPRO, PVALB, PXMP2, PYGB, QDPR, QPRT, QTRT1, RAB11FIP3, RAB11FIP4, RAB17, RAB25, RAB29, RALYL, RASL11B, RBM38, RBM47, RBMY1J, REN, RENBP, RGN, RHBG, RHCG, RHOBTB2, RIDA, RIPK1, RIT2, RNF186, RNF43, RNF5, ROPN1B, RPS11, RRP9, S100A1, S100A2, SAR1B, SCAP, SCN2A, SCNN1B, SCPEP1, SDC1, SDC4, SDHAF3, SEBOX, SEC31B, SELE, SELENBP1, SEMG2, SEPHS2, SERPINA5, SERPINA6, SERPINA7, SERPINF2, SERPINI1, SFRP1, SGK1, SGK2, SGPP1, SH3BGR, SH3GL2, SH3YL1, SIGIRR, SIX3, SLC12A1, SLC12A3, SLC12A6, SLC13A1, SLC13A2, SLC13A3, SLC16A10, SLC16A4, SLC16A5, SLC17A1, SLC19A2, SLC20A2, SLC22A11, SLC22A2, SLC22A6, SLC22A8, SLC25A10, SLC25A20, SLC25A21, SLC25A44, SLC25A5, SLC26A4, SLC27A2, SLC29A2, SLC2A2, SLC2A4, SLC2A4RG, SLC2A9, SLC30A4, SLC34A1, SLC39A4, SLC3A2, SLC44A4, SLC4A1, SLC4A8, SLC5A12, SLC5A2, SLC66A2, SLC67A1, SLC6A14, SLC6A16, SLC7A7, SLC7A9, SLIT2, SNPH, SNRNP40, SNURF, SNX29, SNX5, SOBP, SOD1, SOD3, SORD, SOSTDC1, SPAG5, SPATA7, SPCS1, SPHK2, SPINK1, SPP1, SPTBN2, SPTLC3, ST18, ST20-MTHFS, ST3GAL1, ST6GALNAC2, STAP1, STIMATE, STON1-GTF2A1L, STRA6, STX3, SUCLG1, SUGCT, SULT1C2, SUOX, SUSD4, SUSD5, SUV39H2, SYCP2, SYNGR3, SYT2, TACO1, TBC1D13, TBC1D19, TBX3, TCEAL2, TCF21, TDP2, TECR, TENT5C, TEX13A, TEX264, TFCP2L1, TGFBR3, THTPA, TKFC, TLN2, TLX3, TM4SF5, TM7SF2, TM7SF3, TMEM177, TMEM238L, TMEM50B, TMPRSS4, TNMD, TNNC1, TNNT2, TOB1, TOLLIP, TOX3, TPCN1, TRAPPC14, TREH, TRHDE, TRPV4, TRPV6, TSKU, TSPAN1, TSPAN8, TSPYL1, TST, TTR, TUBAL3, TUBB2A, TUFM, TUT1, TWSG1, TYRP1, UBE2M, UBE2W, UCHL1, UGT1A1, UGT2A3, UGT2B28, UGT8, UMOD, UNC93A, UPB1, UPK2, UQCRC1, UQCRFS1, URGCP, USP19, VCY1B, VGF, VNN1, VPREB3, VSTM4, VTCN1, WDR18, WFDC2, WLS, WWC2, XPNPEP2, YJU2, ZDHHC14, ZGPAT, ZIC4, ZNF124, ZNF165, ZNF214, ZNF225, ZNF428, ZNF550, ZNF639, ZNF652, ZNF80
Column: mmc5.xlsx-Top_1000_regulated_genes-Unnamed_12

Genes (966): ABCA1, ABCC1, ABCC3, ABCG1, ACKR3, ACLY, ACTG2, ACTL6A, ACTN1, ACTR2, ADA, ADA2, ADAM10, ADAM28, ADAM9, ADAMTS5, ADAP2, ADCY7, ADGRE2, ADGRG6, ADGRL4, ADM, ADORA3, AHNAK2, AHR, AIDA, AKAP8, AKR1B1, ALDOA, ALDOC, ALOX5, ALOX5AP, ANG, ANGPT2, ANGPTL2, ANGPTL4, ANKLE2, ANO1, ANXA1, ANXA4, AOAH, AP1S2, APAF1, APOBEC3G, APOC1, APOL1, APOL2, APOLD1, ARAP2, ARHGAP15, ARHGAP25, ARHGAP26, ARHGDIB, ARL4A, ARL4C, ARPC1B, ARPC5, ASAP1, ASCC3, ASPH, ATG12, ATM, ATP11A, ATP13A3, ATP2B4, ATXN1, AXL, B4GALT5, BAX, BAZ1A, BCL2, BCL2A1, BCL6, BHLHE41, BICD1, BID, BIRC3, BLVRA, BMP2K, BNIP2, BNIP3, BNIP3L, BST2, BTG1, BTN2A2, BTN3A1, BTN3A2, BTN3A3, C1QA, C1QB, C1RL, C1S, C2, C3AR1, C4A, C5AR1, C6orf62, CA9, CALCRL, CALD1, CALU, CAMSAP1, CARD8, CARHSP1, CASP1, CASP3, CASP4, CASP8, CAV1, CAV2, CAVIN1, CAVIN3, CBX3, CCDC102B, CCDC85B, CCL18, CCL2, CCL20, CCL4, CCL5, CCNB1, CCND1, CCND2, CCR1, CCR5, CD14, CD163, CD1D, CD2, CD200, CD24, CD247, CD300A, CD36, CD37, CD3D, CD4, CD40, CD44, CD47, CD48, CD52, CD53, CD69, CD70, CD74, CD84, CD86, CD8A, CD93, CD99, CDH2, CDH4, CDH5, CDH6, CDK18, CDK19, CDKN1A, CDKN2C, CDV3, CEBPG, CELF2, CEMIP2, CENPU, CEP170, CEP43, CFB, CFD, CHST15, CIITA, CKLF, CLEC2B, CLEC4A, CLEC5A, CLEC7A, CLIC2, CLU, COA1, COL15A1, COL1A1, COL1A2, COL21A1, COL3A1, COL4A1, COL4A2, COL5A1, COL5A2, COL6A2, COL6A3, COLGALT1, COPA, CORO1A, CORO1C, COXFA4L2, CP, CPA3, CPE, CREB5, CRIP1, CRLF3, CRYAB, CSF1R, CSF2RA, CSF2RB, CSNK1A1, CST7, CSTA, CTSS, CTSZ, CUL4B, CXCL10, CXCL9, CXCR4, CYBA, CYBB, CYBC1, CYP2J2, CYRIA, CYTIP, DARS1, DCK, DCLK1, DCUN1D4, DDA1, DDB2, DDIT4, DDX18, DDX3X, DEGS1, DEPP1, DERL1, DGKD, DIAPH2, DIMT1, DIRAS2, DNASE2, DOCK10, DOCK2, DOCK4, DOCK9, DPP4, DPY19L1, DPYSL2, DR1, DRAM1, DSE, DTL, DUSP1, DUSP4, DYRK2, DYSF, EDN1, EDNRA, EDNRB, EFHC2, EFHD2, EFNA1, EGFR, EGLN3, EHD2, EIF2S3, EIF4A1, EIF4EBP1, ELF4, ELK3, ELL2, ELMO1, EMP1, EMP3, ENO1, ENO2, ENTPD1, EOGT, EPAS1, EPHA3, ERAP1, ERAP2, ERG, ERO1A, ESM1, ETS2, EVI2A, EVI2B, EVL, EZH2, FABP5, FABP6, FABP7, FAM13A, FAM89B, FANCI, FANCL, FAP, FAR2, FAS, FBL, FBN1, FBXO17, FCER1G, FCGR1A, FCGR2A, FCGR2B, FCGR2C, FCGR3A, FCGR3B, FEM1C, FERRY3, FGR, FHL1, FHL2, FHL5, FJX1, FKBP11, FKBP1A, FKBP5, FLI1, FLT1, FN1, FNDC3B, FOLR2, FOXJ3, FPR1, FPR3, FSTL1, FXYD5, FYB1, FZD1, FZD5, GABRE, GAL3ST1, GALNT1, GALNT14, GAPDH, GASK1B, GBP1, GBP2, GFOD1, GIMAP4, GIMAP5, GIMAP6, GINS1, GIT2, GJA1, GLIPR1, GLUL, GM2A, GMFG, GNA13, GNB1, GNG11, GNPTAB, GOLT1B, GPNMB, GPR171, GPR183, GPR4, GPR65, GPX1, GRK5, GSN, GTF2I, GUCY1A1, GUCY1B1, GYPC, GZMA, GZMK, H1-2, H2BC12, HAVCR1, HCFC1R1, HCK, HCLS1, HEY1, HEY2, HHEX, HIGD1B, HILPDA, HK2, HLA-A, HLA-B, HLA-C, HLA-DMA, HLA-DMB, HLA-DPA1, HLA-DPB1, HLA-DQA1, HLA-DQB1, HLA-DRA, HLA-DRB1, HLA-DRB4, HLA-E, HLA-F, HLA-G, HMGB2, HMOX1, HNRNPH1, HPCAL1, HRH1, HS2ST1, HS3ST1, HSPA6, HSPB8, HSPG2, HTATIP2, ICAM1, ID3, IDO1, IER5, IFI16, IFI27, IFI30, IFI35, IFI44, IFI44L, IFI6, IFIT3, IFITM2, IFNGR1, IFNGR2, IGFBP3, IGL, IGSF6, IL10RA, IL10RB, IL13RA1, IL15, IL15RA, IL2RB, IL2RG, IL32, IL4R, IL6ST, IL7, IL7R, INHBA, INHBB, INPP5D, INSIG2, IRAG2, IRF1, IRF8, ISG15, ISG20, ITGA4, ITGA5, ITGAM, ITGB2, ITPR3, JAG1, JAG2, JAM2, JCAD, JCHAIN, KALRN, KCNAB1, KCNJ2, KCNJ8, KCNK3, KCNMA1, KCNS3, KCTD3, KCTD9, KDR, KIAA0930, KIF2A, KLRB1, KLRK1, KRT18, LAIR1, LAMA4, LAMC1, LAPTM5, LAT2, LCK, LCP1, LCP2, LDAF1, LDB2, LDHA, LDLRAD4, LEPR, LEPROTL1, LGALS1, LGALS8, LGALS9, LHFPL2, LHFPL6, LILRB2, LIPA, LMAN1, LOX, LOXL2, LPCAT1, LPGAT1, LPXN, LRRC17, LRRC41, LST1, LXN, LY6E, LY75, LY86, LY96, LYN, LYZ, LZTS1, MACROH2A1, MAFB, MALL, MALT1, MAN2B1, MAP3K7CL, MAP4K4, MAP4K5, MAPK1, MAPRE2, MARCKS, MARCKSL1, MAX, MBNL1, MBNL2, MCAM, MCL1, MCM2, MCM5, MCM7, MCUB, ME1, ME2, MEF2A, MEF2C, MET, MFNG, MGAT1, MICAL2, MIF, MNDA, MPZL1, MPZL2, MRC1, MS4A4A, MS4A6A, MSH2, MSR1, MTCL1, MTCP1, MTDH, MTHFD2, MXRA7, MYBL1, MYC, MYDGF, MYO1F, MYOF, MZT2B, N4BP2L1, NAB1, NAMPT, NAP1L1, NBN, NCF2, NCF4, NCK1, NCKAP1L, NCOR2, NEFL, NETO2, NFATC1, NFIB, NFKBIE, NIBAN1, NID1, NID2, NKG7, NLGN1, NMB, NMI, NNMT, NOL3, NOTCH4, NPC1, NPM1, NPTX2, NR3C1, NRAS, NREP, NRP1, NTAN1, NUP50, NUP85, NUPR1, NUSAP1, OAS1, OBI1, OLFML2A, OLFML2B, OPN3, OSMR, P2RY13, P2RY14, P3H2, P4HA1, P4HB, PAICS, PALMD, PAMR1, PARP8, PCDH17, PCLAF, PCSK6, PDCD4, PDGFA, PDGFD, PDIA5, PDK1, PDLIM1, PDLIM3, PECAM1, PELI1, PELO, PER2, PERP, PFKFB3, PFKP, PGBD5, PGF, PGK1, PHACTR2, PHF20, PHKA2, PHLDA2, PIEZO2, PIK3R3, PILRA, PITPNC1, PKM, PLA1A, PLA2G7, PLAAT4, PLAC8, PLAGL1, PLAUR, PLCB1, PLCB4, PLEK, PLEKHA2, PLEKHO1, PLIN2, PLK2, PLOD2, PLP2, PLSCR1, PLVAP, PLXDC1, PLXNA1, PLXNA2, PLXNC1, PLXND1, PMP22, PNMA2, PNO1, POGLUT2, POLE3, POLR3C, PPP1R13L, PPP1R3C, PRC1, PRDX4, PRF1, PRIM1, PRKCH, PROCR, PROS1, PRSS23, PRUNE2, PSENEN, PSMB10, PSMB8, PSMB9, PTGS1, PTP4A3, PTPN12, PTPRC, PTPRE, PTTG1, PUS7, PXDN, PYCARD, PYGL, QKI, QPCT, RAB27A, RAB31, RAB32, RAB38, RAC2, RADX, RAP2B, RAPGEF5, RAPGEF6, RARRES2, RASGRP1, RASGRP3, RASSF2, RB1, RBCK1, RBFOX2, RBM3, RCN1, RECQL, REG1A, RFC2, RFC3, RFC4, RFTN1, RGCC, RGS1, RGS10, RGS19, RGS5, RHBDF2, RIF1, RIN3, RIPK2, RIT1, RLF, RNASE4, RNASE6, RNASET2, RP2, RPA1, RPL18A, RPL36, RPLP0, RPS19, RPS2, RPS8, RRAD, RRM1, RRM2, RRN3, RRP15, RTP4, RUNX1, RUNX3, S100A10, S100A11, S100A8, S100A9, SACS, SAMD4A, SAMHD1, SAMSN1, SAP30, SAP30BP, SATB2, SCARB1, SCARB2, SCD, SCG5, SCGN, SCO2, SDC2, SDS, SEC24A, SEC24D, SEC61G, SELL, SELPLG, SEMA3F, SEMA6A, SERPINA1, SERPINB1, SERPINB9, SERPINF1, SERPING1, SERPINH1, SERTAD2, SET, SEZ6L2, SH2B3, SH3BGRL3, SHMT2, SIRPA, SKAP2, SLA, SLAMF8, SLC15A3, SLC16A1, SLC16A3, SLC17A4, SLC1A3, SLC1A4, SLC22A4, SLC26A2, SLC27A3, SLC2A1, SLC2A3, SLC2A5, SLC35G2, SLC37A4, SLC38A1, SLC39A14, SLC39A8, SLC43A3, SLC4A7, SLC5A1, SLC6A3, SLC6A8, SLCO2B1, SLCO3A1, SLFN12, SMC4, SMPDL3A, SMYD2, SNAP23, SNAP25, SNRPD1, SNX10, SOD2, SORBS1, SOX9, SP110, SP3, SPAG4, SPARC, SPARCL1, SPCS3, SPDL1, SPON2, SPRY1, SQOR, SRP72, SSPN, SSR1, ST8SIA4, STAB1, STAT1, STAT4, STC2, STK10, STOM, STS, STX16, STX4, SULF1, SWAP70, SYNM, SYNPO, TAF9B, TAGLN2, TANK, TAP1, TAPBP, TAPBPL, TASOR2, TBC1D2B, TBL1XR1, TBXAS1, TCERG1, TCF4, TDG, TES, TFPI, TFPI2, TGFA, TGFB1, TGFBI, TGM2, THBS2, THEMIS2, THG1L, TIGAR, TIMP1, TIMP2, TLCD3A, TLR1, TLR2, TLR3, TLR7, TM6SF1, TMCC1, TMED2, TMED9, TMEM123, TMEM131L, TMEM140, TMEM176A, TMEM176B, TMEM243, TMEM45A, TMEM97, TMSB10, TMX1, TNC, TNFAIP3, TNFAIP6, TNFAIP8, TNFRSF10B, TNFRSF1A, TNFRSF1B, TNFSF10, TNIP1, TOP2A, TP53, TPI1, TPK1, TPM1, TPSAB1, TRA, TRAF3IP2, TRAM1, TREM2, TRIB3, TRIM14, TRIM22, TRIO, TSPAN13, TSPAN4, TSPO, TTC13, TUBA1B, TUBB, TUBB6, TXNDC15, TYMS, TYROBP, UBA6, UBD, UBE2D2, UBE2J1, UBE2L6, UCP2, UGCG, UGT2A3, UTP25, UTRN, VAMP3, VAMP5, VASH1, VCAM1, VCAN, VEGFA, VIM, VKORC1, VLDLR, VSIG4, VWF, WIPF1, WTAP, WWC3, XAF1, YBX3, YEATS2, YIPF5, YWHAH, YWHAZ, ZEB2, ZHX2, ZNF217, ZNF267, ZNF395, ZNF532, ZNHIT6, ZWINT, ZYX
Column: mmc5.xlsx-Top_1000_regulated_genes-Unnamed_15

Genes (949): AASS, ABAT, ABCA5, ABCA6, ABCA8, ABCB1, ABCC2, ABCD3, ABHD10, ABHD14A, ABLIM1, ABTB2, ACAA1, ACAD10, ACAD8, ACADM, ACADS, ACADSB, ACAT1, ACO1, ACOT11, ACOT13, ACOT2, ACOX2, ACP3, ACP6, ACSL4, ACSM3, ACY1, ADAMTSL2, ADH1B, ADH6, ADI1, ADRA2C, AFM, AGPAT3, AGR2, AGTR1, AHCY, AIFM1, AKR1A1, AKR7A3, ALAD, ALAS1, ALDH1A2, ALDH1L1, ALDH2, ALDH3A2, ALDH4A1, ALDH6A1, ALDH8A1, ALDH9A1, ALDOB, ALLC, ALS2CL, AMFR, AMIGO2, AMN, AMPH, AMT, ANGPT1, ANGPTL3, ANK3, ANKRD46, ANO10, ANPEP, ANXA3, ANXA9, AOX1, AP1M2, AP5M1, APEH, APOD, APOE, APOH, APOM, APOO, AQP1, AQP2, AQP3, AQP7, AREL1, ARG2, ARHGAP24, ARHGAP8, ARHGEF10L, ARHGEF3, ARL2, ARMC7, ARMCX2, ARNT2, ARSF, ASAP2, ASB9, ASL, ASPSCR1, ASS1, ATF3, ATP12A, ATP1A1, ATP1B1, ATP1B2, ATP5F1A, ATP5F1B, ATP5MC1, ATP5MC3, ATP5MG, ATP5PF, ATP6V0A4, ATP6V0B, ATP6V0E2, ATP6V1A, ATP6V1B1, ATP6V1H, ATP8B1, AUH, AVPI1, AZGP1, BACE2, BAG1, BAP1, BBOX1, BCAM, BCKDHB, BCL2L2, BCR, BDH1, BDH2, BDKRB2, BEX1, BHMT, BHMT2, BLCAP, BLNK, BMERB1, BNC2, BORCS6, BPHL, BSPRY, BTG2, C11orf71, C14orf132, C1orf115, C3orf18, C5, C7, CA10, CA12, CA2, CA4, CA8, CACNA2D2, CACNB4, CADPS2, CALB1, CALML3, CAMK2N1, CAND2, CAPN3, CARMIL1, CASR, CBR1, CBR4, CCDC181, CCDC25, CCDC51, CCL11, CCN1, CCN2, CD83, CDC50B, CDH16, CDH3, CDKL1, CDO1, CEACAM1, CEL, CEP15, CGA, CHCHD7, CHGB, CHL1, CHODL, CHRDL1, CHST8, CISH, CKB, CKMT1B, CKMT2, CLCNKA, CLCNKB, CLDN10, CLDN14, CLDN16, CLDN8, CLEC3B, CLIC5, CLMN, CLUL1, CNGA1, CNKSR1, CNNM2, CNTN1, COA3, COASY, COBL, COCH, COL4A4, COL4A5, COL9A2, COLEC11, COQ3, COQ4, COQ6, COQ9, COX16, COX7B, COX8A, COXFA4, CPN2, CPNE7, CR2, CRABP1, CRABP2, CRHBP, CRIPTO, CROT, CRTAC1, CRYAA, CRYL1, CRYM, CSDC2, CSRP1, CTH, CTNNAL1, CTNNBIP1, CTSH, CTSV, CUBN, CXCL12, CYCS, CYFIP2, CYP17A1, CYP24A1, CYP26B1, CYP27B1, CYP39A1, CYP46A1, CYP4A11, CYP4F12, CYP4F2, CYP4F3, DAAM1, DACH1, DAO, DBI, DCAF11, DCN, DCPS, DCXR, DDAH1, DDC, DDIT3, DDN, DDX10, DECR1, DEFB1, DEPTOR, DGLUCY, DHRS1, DHRS4, DHTKD1, DIO1, DIRAS3, DLD, DNAAF11, DNAJB2, DNAJC11, DNAJC12, DNASE1, DNASE1L3, DNMBP, DNMT3L, DPEP1, DPYS, DRC4, DSP, DUSP9, DYNC1LI1, EAF2, EBP, ECHDC2, ECHDC3, ECHS1, ECI2, EEIG1, EFHD1, EGF, EGR1, EGR2, EGR3, EHD3, EIF1AY, EIF1B, ELF5, EMCN, EMID1, ENDOG, ENPP1, ENTPD3, ENTPD5, ENTREP1, EPB41L5, EPCAM, EPCIP, EPHX2, EPM2AIP1, EPN3, ERMP1, ESRP1, ESRP2, ESRRG, ETFA, ETFB, ETNK2, ETNPPL, EVPL, EXD2, EXOSC7, EYA2, F11, F3, F5, FA2H, FAAH, FABP1, FABP3, FAH, FAM107A, FAM117A, FAM171A1, FAM184A, FAM86B1, FBLN5, FBP1, FBXL2, FBXO2, FBXO34, FDFT1, FDX1, FECH, FERMT1, FGF1, FGF9, FHIT, FHOD3, FKBP4, FLRT1, FLRT3, FMO1, FMO4, FMO5, FOLR3, FOS, FOSB, FOXI1, FOXO1, FOXO4, FRAS1, FTCD, FUT3, FUT6, FUZ, FZD7, G0S2, G6PC1, GABARAPL1, GABBR1, GABRA2, GADD45A, GALT, GAS2, GATA3, GATD3, GATM, GC, GCDH, GCH1, GCSH, GDPD3, GGH, GGT5, GHITM, GHR, GIPC1, GJB1, GK3, GLB1, GLDC, GLI3, GLRX5, GLYAT, GMDS, GMPR, GNPDA1, GOLGA4, GORASP1, GOT1, GOT2, GPC3, GPD1, GPD1L, GPHN, GPHRA, GPRASP1, GPRC5A, GPRC5B, GPRC5C, GPS1, GPX3, GRAMD1B, GRAMD1C, GRB14, GRB7, GRHL2, GRHPR, GSTM3, GSTT1, GSTZ1, H2AC25, H2BC21, HACD3, HADH, HADHB, HAGH, HAO2, HDAC5, HDHD3, HGD, HIBCH, HIGD1A, HMGCL, HMGCR, HMGCS2, HOMER1, HOXA9, HOXC4, HOXD10, HOXD4, HPCAL4, HPD, HPGD, HPN, HRG, HS3ST3A1, HSD11B2, HSD17B10, HSD17B12, HSD17B14, HSD17B8, HSPA1B, HSPA2, HTR2B, HYAL1, IDH1, IDH2, IDI1, IER2, IER3, IGF2BP2, IGFBP2, IGSF3, IL13RA2, INPP5J, IP6K1, IPO13, IQGAP2, IQSEC2, IRF6, IRS1, ISCU, ITM2C, ITPKB, JUP, KCNJ1, KCNJ10, KCNJ15, KCNJ16, KCNK10, KCNK5, KDM5D, KIF13B, KIF3B, KIT, KL, KLHL21, KLHL26, KLHL3, KLK1, KLK6, KLKB1, KMO, KNG1, KYAT1, LAD1, LAMB1, LAMC3, LARS2, LDHB, LGR4, LHPP, LHX1, LIME1, LIMS2, LLGL2, LMO3, LOXL1, LRRC19, LRRC2, LSM3, LTF, LUM, MACROD1, MACROH2A2, MAL, MAN1C1, MAOA, MAP2K6, MAP3K15, MAP4K3, MAPK10, MAPKAP1, MAST3, MATCAP2, MATN2, MBOAT2, MCCC1, MCCC2, MCOLN3, MDH1, MECOM, MEIS1, MEIS2, MEST, MFAP4, MFHAS1, MFSD12, MGAM, MICU1, MINDY1, MISP, MKKS, MLXIPL, MME, MMP2, MMP7, MMUT, MOCS2, MORN1, MOXD1, MPC1, MPDZ, MPST, MRC2, MROH7, MRPL34, MSRA, MSRB1, MT1E, MT1F, MT1G, MT1H, MT1M, MT1X, MT2A, MTARC2, MTTP, MUC1, MUC13, MXRA5, MYH10, MYL3, MYO5C, MYO6, MYOM2, NAP1L2, NARS2, NAV2, NDNF, NDUFA10, NDUFA3, NDUFAF3, NDUFB1, NDUFS1, NDUFS2, NDUFS8, NDUFV1, NECAB2, NECAB3, NEDD4L, NEIL1, NELL1, NES, NFASC, NFS1, NHERF4, NIPSNAP1, NISCH, NOX4, NPHS1, NPHS2, NPL, NPR1, NPR3, NPY1R, NPY5R, NQO2, NR0B2, NR1I3, NR2F1, NR3C2, NR4A2, NR4A3, NUDT6, OAT, OGDHL, OGG1, OLFM4, OLFML3, OPLAH, OVGP1, OXCT1, P4HTM, PACRG, PAH, PAK6, PALM, PALS1, PAPPA, PAQR5, PARD6A, PARM1, PBLD, PBX1, PC, PCBD1, PCBP4, PCCB, PCGF2, PCK1, PCK2, PCOLCE2, PCP4, PCSK1N, PCYOX1, PCYT2, PDE1A, PDHA1, PDHB, PDK2, PDLIM2, PDSS2, PDZK1, PDZK1IP1, PEBP1, PELI2, PEPD, PER1, PEX7, PFKM, PFN2, PGAP6, PGPEP1, PHGDH, PHYH, PHYHIP, PIGQ, PIGR, PIK3C2G, PILRB, PIP4K2C, PIPOX, PKIA, PLA2G4A, PLAT, PLCD1, PLCG2, PLCH2, PLCL1, PLEKHA6, PLEKHB1, PLG, PLGRKT, PNPLA3, PNPO, PODXL, POLD3, POLDIP2, POLR3B, POP5, PPA2, PPARGC1A, PPM1H, PPP1R10, PPP1R16B, PPP1R1A, PPP1R9A, PROC, PRODH2, PROM1, PROZ, PRPS2, PRR15L, PRRC2A, PRRG2, PRSS8, PSAT1, PTGDS, PTGES2, PTGFR, PTH1R, PTK7, PTOV1, PTPN13, PTPN3, PTPN4, PTPRD, PTPRO, PVALB, PXMP2, QDPR, QPRT, RAB11FIP5, RAB15, RAB17, RAB25, RAB29, RAB5C, RALBP1, RAMP1, RANGRF, RAPGEF3, RASL11B, RBM6, REN, RENBP, RGN, RHBG, RHCG, RIDA, RIOX2, RNF123, RNF186, RNF43, ROGDI, RPP14, RPS4Y1, RRAGD, RSAD1, S100A14, S100A2, SACM1L, SC5D, SCAP, SCIN, SCN2A, SCN3A, SCNN1B, SCPEP1, SCRN1, SDC1, SDC4, SDR39U1, SEC13, SEC31B, SELENBP1, SEMA3G, SEMA5A, SEMA6D, SEPHS2, SERPINA4, SERPINA5, SERPINA6, SETBP1, SETMAR, SFRP1, SGK2, SGPP1, SH3BGR, SH3BP4, SH3GL2, SH3YL1, SHPK, SIGIRR, SIM1, SLC12A1, SLC12A3, SLC12A6, SLC13A1, SLC13A2, SLC13A3, SLC15A2, SLC16A10, SLC16A7, SLC17A1, SLC19A2, SLC22A11, SLC22A13, SLC22A6, SLC22A8, SLC25A10, SLC25A15, SLC25A20, SLC25A38, SLC25A44, SLC25A5, SLC26A4, SLC26A6, SLC27A2, SLC27A5, SLC2A2, SLC2A4RG, SLC34A1, SLC39A4, SLC3A2, SLC44A4, SLC5A2, SLC6A16, SLC7A7, SLC7A9, SLC9A2, SLIT2, SLPI, SNCAIP, SNTA1, SOCS2, SOD3, SORD, SOSTDC1, SPAG5, SPCS1, SPHK2, SPINK1, SPOCK1, SPR, SPTBN2, SREBF2, SS18L1, SSUH2, ST6GALNAC2, STAC, STAP1, STARD8, STRA6, STUM, STX18, SUCLA2, SUCLG1, SUCLG2, SUGCT, SULT1C2, SUOX, SUSD4, SYNJ2BP, SYT17, TACO1, TBC1D13, TBX3, TCEAL2, TCF21, TCIM, TCTA, TENT5C, TEX264, TFAP4, TFCP2L1, TG, TGFBR3, THAP4, THSD7A, TKFC, TLE2, TLN2, TM4SF5, TM7SF2, TMEM164, TMEM53, TMPRSS2, TMPRSS4, TNNC1, TNNT2, TOB1, TOM1L1, TOX3, TPCN1, TPD52L1, TPST2, TREH, TRIB1, TRIM68, TRPM4, TRPV6, TSKU, TSPAN6, TSPAN7, TSPAN8, TST, TUBAL3, TUBB2B, TUFM, TUSC2, TYRP1, UBA1, UCHL1, UGT1A4, UGT1A6, UGT1A8, UGT2A1, UGT2B28, UGT8, UMOD, UNC119, UPB1, UPK1B, UQCRC1, UQCRFS1, UQCRH, USP11, USP9Y, UXS1, VAV3, VDR, VNN1, VTCN1, WASF3, WDR6, WFDC1, WFDC2, WLS, WT1, XPNPEP2, ZDHHC11, ZDHHC6, ZFP36, ZGPAT, ZNF165, ZNF177, ZNF331, ZNF91
Column: mmc5.xlsx-Top_1000_regulated_genes-Unnamed_18

Paper: PMC10966709 (part 2 of 3)
